Paper: PMC9775089
Source: Rummagene, which extracts columns of genes from supplementary tables. Genes are given as human symbols even where the study used another organism, and not in the table's order.

Column: biomedicines-10-03122.nxml--Transcription
Caption: RUNX1, divided into the number of targets that each TF regulates positively and negatively (**Table 3**)  According to the RTN library analysis, target genes of the RUNX2 transcriptional regulator and its coregulators, E2F3, FHL2, TWIST1 BRCA1, FOXM1, and RUNX1UpregulatedRUNX2BRCA1FOXM1RUNX1E2F3FHL2TWIST1
Genes (6): E2F3, ETS1, FHL2, KAT6B, RUNX2, TWIST1

Column: biomedicines-10-03122.nxml--RUNX2_Targets
Genes (26): ALYREF, BTBD8, C1orf198, ELANE, ERP27, ESR1, ETS1, HDAC5, HES1, HNRNPU, KAT6B, LRP5, NAGK, NR0B2, PJVK, PRUNE1, R3HDML, REM2, RNF145, SNAPIN, SYNPO2, TLE1, VEPH1, YAP1, ZNF436, ZNF585A

Column: biomedicines-10-03122.nxml--TF
Genes (7): BRCA1, E2F3, FHL2, FOXM1, RUNX1, RUNX2, TWIST1
